Paper: PMC11218255
Gene lists read by software from the paper's tables and supplementary files (Rummagene). Names were converted to human gene symbols, whatever the organism studied; row order is not kept.

Column: 12864_2024_10550_MOESM1_ESM.docx-3-Gene_Name
Genes (9): C2, C3, C9, COMT, F2, FGG, PLG, SERPINF2, TDO2
